Paper: PMC12036871
Source: Rummagene, which extracts columns of genes from supplementary tables. Genes are given as human symbols even where the study used another organism, and not in the table's order.

Column: thnov15p5238.nxml-Table_1-RBP
Genes (26): ADAR DDX31 DDX3X DHX15 EIF4A3 EIF4E2 EP300 EZH2 HDAC2 HNRNPA2B1 HNRNPD NAT10 NSUN5 PRMT1 PTBP1 QKI RBM47 SNRPG SOX2 SOX9 SRSF1 SRSF10 STAT3 YBX1 YTHDF2 YTHDF3

Column: thnov15p5238.nxml-Table_2-RBP
Genes (21): CDK9 EP300 H3-3A HDAC2 KDM1A LIN28B LRP1 METTL3 NONO NPM1 PARP1 PDGFRA POU5F1 SPI1 SRSF1 STAT3 SUMO1 TERT TLR9 TRIM28 WT1
